Paper: PMC5065259
Gene lists read by software from the paper's tables and supplementary files (Rummagene). Names were converted to human gene symbols, whatever the organism studied; row order is not kept.

Column: ott-9-6099.nxml--Gene_symbol
Caption: genes, with greater than a sevenfold change between the nontumor and GC tissues (P<0.01) (**Table 1**)  Examples of genes significantly downregulated in gastric cancerALDOBMT1HKRT20FAM20AFGD4MST1P9GPX3CYP3A5LEPRRAB27BPLCE1SULT1C2RGNEFPLA2G10
Genes (13): ALDOB, ARHGEF28, CYP3A5, FAM20A, FGD4, GPX3, KRT20, LEPR, MT1H, PLA2G10, PLCE1, RAB27B, SULT1C2
